Source: Rummagene, which extracts columns of genes from supplementary tables. Genes are given as human symbols even where the study used another organism, and not in the table's order.

Genes (12): TLR8, TLR6, TLR5, TLR4, TLR10, TLR3, GAPDH, TLR1, TLR9, TLR7, IL10, TLR2
Column: fimmu-09-02297.nxml--Gene
Caption: determine the relative mRNA expression levels of viral matrix (M) protein, TLRs, TNF-α and IL-**1**  Primers sequences for real-time PCRMTLR1TLR2TLR3TLR4TLR5TLR6TLR7TLR8TLR9TLR10IL-10TNF-αGAPDH18S

Paper: PMC6180208
